Paper: PMC9318615
Gene lists read by software from the paper's tables and supplementary files (Rummagene). Names were converted to human gene symbols, whatever the organism studied; row order is not kept.

Column: cancers-14-03429.nxml--Genetic_Abnormality
Genes (9): KRAS, EGFR, ALK, ROS1, PIK3CA, CDKN2A, BRAF, NRAS, RET
